Gene lists read by software from the paper's tables and supplementary files (Rummagene). Names were converted to human gene symbols, whatever the organism studied; row order is not kept.

Genes (320): CDH1, MYBL1, APC, FANCC, KDM6A, CCNE1, FGFR1, PGR, CDK12, ZNF536, ELF3, RHOT1, EPHA7, TEK, POT1, SMAD4, BRCA2, RAF1, NKX2-1, RAC2, RPS6KB2, KDM5A, ABCB11, WRN, AKT2, CCND3, TSHR, TRAF3, CRKL, WDR11, ZNRF3, MSH3, PIK3CA, XRCC1, GNA11, EP300, FLT4, ERBB2, NTRK2, PLCG1, RELA, AURKB, DNMT1, NPRL2, SAMHD1, SRC, GPS2, ATR, ETV6, ID3, PIK3CD, ERCC6, ERRFI1, NPRL3, IGF2, ZFHX3, RB1, PODNL1, TRAF2, H3C13, NBN, CHEK2, MCL1, TP53, PIK3C2G, ERBB4, PRKCI, TP63, SESN1, TP53BP1, TAP2, UROD, PPM1D, FYN, UPF1, SPEN, POLE, CDC73, XRCC6, AXIN1, SOX17, TSC2, CREBBP, ERCC3, CDKN2C, ZNF703, JAK2, BTK, ATRX, FGF3, PNRC1, MEN1, SMARCB1, DEPDC5, NTRK3, PRKAR1A, DOT1L, PRPF40B, MAP2K4, CDKN2A, ERBB3, DMD, PTP4A1, MAPK1, ABL1, DNMT3A, DMC1, ANKRD11, PPARG, RASA1, POLH, IGF1R, FLI1, BUB1B, TNFRSF14, AURKA, PRKN, RBM10, H3C14, SH2D1A, PIK3C2B, TERT, IRF4, PAXIP1, FGF4, CRLF2, NFKBIA, WT1, DAXX, MAX, LATS2, TMEM127, INPPL1, DCLRE1C, CARD11, MSI1, PIK3R1, IL7R, MPL, CYLD, MUTYH, KMT2C, FLT1, KAT6B, YJEFN3, PBRM1, MTA1, GSTM5, AR, NF1, RET, HELQ, PRPF8, IDH1, CTNNA1, MBD4, UIMC1, B2M, MAP2K2, KDM5C, SESN3, TSC1, NTHL1, USP28, HABP2, NSD1, FGFR3, MAP3K13, KDM6B, VHL, TGFBR2, ARID1B, RAD51D, DNMT3B, XRCC2, SMARCA4, RAD51, KMT2B, EXO1, CBFB, XIAP, EZH1, CUX1, SPRED1, BRCA1, INPP4A, TRAF7, FANCD2, FGF19, TGFBR1, ARID1A, EZH2, SUZ12, NAB2, ELANE, TET1, JAK3, MSH2, SLITRK6, FANCI, KIF1B, DICER1, MLH1, MST1R, CDKN1B, FUS, PLCG2, JAK1, H3C2, PTPN1, MSH6, TCF3, EWSR1, NOTCH2, IRS2, COL7A1, ETV4, PDCD1LG2, BMPR1A, PNKP, BCL6, ERCC2, SLX4, CCND1, NCOR1, FOXL2, TNFAIP3, MGA, TCF7L2, STAG2, SOCS1, SETD2, KDR, FIP1L1, BEND2, MYCL, PRDM1, H3-3B, XPC, CD79B, MED12, YAP1, BCL2L11, DNAJB1, CDKN1A, NFE2L2, STAT3, MRE11, SF1, KMT2D, TBX3, CDKN1C, PDGFRB, ARID2, BCOR, STAT5B, FLCN, NCOA3, CTCF, TOP1, NSD2, KNSTRN, ATM, ERCC1, ALOX12B, NOTCH1, FLT3, ITK, STK11, RAD51B, STAG1, H3C3, FANCA, TET2, FAT1, PHOX2B, REX1BD, GLI1, ESR1, MTAP, PTPRD, SESN2, NECTIN4, RHEB, ASXL1, PHC2, VEGFA, DDR2, BRIP1, TLX3, RARA, DROSHA, GATA3, CD274, PTEN, ROS1, KMT2A, SPOP, RICTOR, NF2, RPTOR, SETBP1, KIT, GLRA3, RRAS, PMS1, MCM8, PRKDC, POLQ, STAT5A, IDH2, RUNX1, CPLANE1, NFKBIZ, PLIN4, SF3B1, ALK, KLF2, CDKN2B, EGFR
Column: crc-22-0093-s04.xlsx-S_Data_1-_GENIE_Comparisons-Gene
Caption: values in the mutational analysis as q-values. The mutation comparisons made are reported in **Supplementary Data S1**  AACR Genie Comparisons (SD.1), STRING Interactions (SD.2), GO Enrichment of STRING data (SD.3)  Click here for additional data file

Genes (16): PDX1, SIRT1, KAT2B, EP300, MEN1, MDM2, KMT2C, SMARCC1, SMARCB1, RBBP5, MYOD1, KMT2D, YY1, SMAD2, SMARCD3, KDM6A
Column: crc-22-0093-s04.xlsx-S_Data_2-STRING_Interactions-node1; crc-22-0093-s04.xlsx-S_Data_2-STRING_Interactions-node2

Paper: PMC10035394
